Paper: PMC8722735
Source: Rummagene, which extracts columns of genes from supplementary tables. Genes are given as human symbols even where the study used another organism, and not in the table's order.

Column: DataSheet1.docx-1-Gene
Caption: Click here for additional data file
Genes (8): GRIA2 GAPDH GRIN1 GRIA3 GRIN2A GRIA4 GRIN2B GRIA1
